Paper: PMC8610306
Source: Rummagene, which extracts columns of genes from supplementary tables. Genes are given as human symbols even where the study used another organism, and not in the table's order.

Column: main.nxml--Fungal_Strain
Caption: Red HE7B dye degradation up to the concentration of 50mg/l after 96 h incubation (**Table 1**)  Degradation Rates of Reactive Red HE7B Dye by Six Fungal StrainsTEF-1TEF-2TEF-3TEF-4TEF-5TEF-6
Genes (5): KLF3 TEAD1 TEAD2 TEAD3 TEAD4
